Paper: PMC7212672 (part 2 of 3)
Gene lists read by software from the paper's tables and supplementary files (Rummagene). Names were converted to human gene symbols, whatever the organism studied; row order is not kept.

Column: 13059_2020_2032_MOESM2_ESM.xlsx-CLL-Differentially_expressed_genes_in_prolonged_2_h_storage_of_CLL_samples
Genes (1810): A1BG, AATF, ABCA6, ABCB4, ABCF1, ABHD14B, ABI1, ABLIM1, ABRACL, ABT1, ABTB1, ACADM, ACAP1, ACBD6, ACP5, ACSF3, ACSM3, ACTB, ACTG1, ACTN4, ACTR3, ADAM10, ADAMTS6, ADAR, ADD3, ADI1, ADK, ADNP, ADRM1, AFF4, AFTPH, AGO3, AHNAK, AHSA1, AIDA, AIM2, AIP, AKAP11, AKAP13, AKAP9, AKR1A1, ALKBH7, ALOX5, ALOX5AP, ANAPC11, ANAPC15, ANAPC16, ANAPC5, ANKRD11, ANKRD12, ANKRD44, ANKZF1, ANP32A, ANXA11, ANXA2, ANXA5, ANXA6, AP1G1, AP1M1, AP2B1, AP2M1, AP2S1, AP3B1, APBB1IP, APBB2, APEX1, APOBEC3C, APOBEC3G, APOD, APPL1, APRT, ARF6, ARHGAP15, ARHGAP17, ARHGAP24, ARHGAP25, ARHGAP30, ARHGAP4, ARHGAP44, ARHGAP45, ARHGAP5, ARHGDIB, ARID1A, ARID1B, ARID5B, ARL1, ARL16, ARL2, ARL4C, ARL6IP5, ARLN, ARPC1A, ARPC1B, ARPC2, ARPC3, ARPC4, ARPC5, ARRDC3, ATF4, ATF6B, ATF7IP, ATF7IP2, ATM, ATOX1, ATP1B3, ATP2A3, ATP2B1, ATP5F1A, ATP5F1B, ATP5F1C, ATP5F1E, ATP5IF1, ATP5MC1, ATP5MC2, ATP5MC3, ATP5ME, ATP5MF, ATP5MJ, ATP5MK, ATP5PB, ATP5PD, ATP5PF, ATP5PO, ATP6V0B, ATP6V0D1, ATP6V0E1, ATP6V1F, ATRAID, ATRX, ATXN10, ATXN2, AUP1, AURKAIP1, AZIN1, B2M, BABAM1, BACH1, BACH2, BANF1, BANK1, BAX, BAZ1A, BAZ1B, BAZ2A, BCAP29, BCAP31, BCAS4, BCL10, BCL11A, BCL2, BCLAF1, BIN1, BIN2, BIRC2, BLNK, BLOC1S1, BNIP2, BNIP3L, BORCS7, BPTF, BRAF, BRD2, BRIX1, BRK1, BSG, BST2, BTF3, BTG1, BTK, BTLA, BTN3A2, BUB3, BZW1, C15orf40, C19orf25, C19orf53, C1orf162, C3orf38, C6orf62, CACYBP, CALCOCO1, CALCOCO2, CALM1, CALM2, CALM3, CALR, CAMK2D, CAP1, CAPG, CAPN1, CAPN12, CAPNS1, CAPZA1, CAPZB, CARD11, CARD16, CARD8, CASP4, CASP8, CASP8AP2, CAT, CBFA2T3, CBX3, CCDC107, CCDC141, CCDC191, CCDC25, CCDC32, CCDC47, CCDC50, CCDC59, CCDC66, CCDC82, CCDC88A, CCDC90B, CCDC91, CCM2, CCNDBP1, CCNL1, CCPG1, CCR7, CCS, CCT2, CCT3, CCT4, CCT5, CCT6A, CCT7, CCT8, CD164, CD180, CD19, CD200, CD22, CD24, CD27, CD2BP2, CD40, CD44, CD52, CD53, CD63, CD69, CD72, CD74, CD79A, CD79B, CD81, CD82, CD83, CD84, CDC25B, CDC26, CDC37, CDC42, CDC42SE1, CDC42SE2, CDCA7L, CDK13, CDK14, CDK2AP2, CDK5RAP3, CDKN2D, CEBPZOS, CEMIP2, CENATAC, CENPC, CENPX, CEP290, CEP57, CEP68, CEP95, CEPT1, CFAP97, CFDP1, CFL1, CHCHD1, CHCHD5, CHCHD7, CHD4, CHD6, CHD9, CHMP2A, CHMP4A, CHMP5, CHORDC1, CHPT1, CHTOP, CIAO2A, CIAO2B, CIITA, CIRBP, CIRSR, CKLF, CLEC2D, CLIC1, CLINT1, CLK3, CLNK, CLNS1A, CLTC, CNDP2, CNN2, CNOT1, CNPY2, CNPY3, CNR2, CNTRL, COA1, COA4, COA8, COMMD2, COMMD3, COMMD6, COPA, COPB1, COPB2, COPE, COPS2, COPS5, COPS6, COPS9, COPZ1, COQ10B, CORO1A, CORO1B, CORO1C, COTL1, COX11, COX17, COX20, COX4I1, COX5B, COX6A1, COX6B1, COX7A2L, COX7C, CPNE1, CPNE3, CPNE5, CREB1, CREBRF, CRIP1, CSDE1, CSK, CSKMT, CSNK1D, CSNK2B, CSTB, CTDNEP1, CTDSP1, CTDSPL2, CTLA4, CTNNBL1, CTR9, CTSC, CTSD, CTSH, CTSS, CTSZ, CUEDC2, CUL1, CUL3, CUL5, CWC15, CWC27, CXCR4, CYB561A3, CYB5B, CYB5R3, CYBA, CYBC1, CYFIP2, CYLD, CYP20A1, CYRIB, CYSLTR1, CYTH4, CYTIP, DAD1, DAP3, DAPP1, DARS1, DAXX, DAZAP2, DBF4, DBI, DBNL, DCAF7, DCK, DCLRE1C, DCP1A, DCTN2, DCTPP1, DCXR, DDAH2, DDIT3, DDOST, DDRGK1, DDT, DDX1, DDX17, DDX18, DDX21, DDX24, DDX39A, DDX3Y, DDX46, DDX50, DDX6, DECR1, DEF8, DEK, DENND2D, DENR, DERL2, DGKA, DGKD, DGUOK, DHPS, DHRS7, DHX36, DIAPH1, DIS3, DKC1, DLGAP4, DMAC1, DNAJA1, DNAJC10, DNAJC15, DNAJC19, DNAJC4, DNAJC8, DNMT1, DNPH1, DNTTIP2, DOCK10, DOCK2, DOCK8, DPEP2, DPM3, DPY30, DRAM2, DRAP1, DTNBP1, DUSP22, DUT, DYNC1I2, DYNC1LI1, DYNLL1, DYNLRB1, EAF2, EAPP, EBNA1BP2, ECH1, ECHDC1, ECHS1, ECI2, EDEM1, EDF1, EEA1, EEF1A1, EEF1B2, EEF1D, EEIG1, EFCAB14, EID1, EIF1, EIF1AY, EIF1B, EIF2B1, EIF2S1, EIF2S2, EIF3G, EIF3I, EIF3J, EIF4A1, EIF4A2, EIF4G2, EIF5, EIF5B, EIF6, ELF1, ELF2, ELOB, ELOF1, EMB, EML4, EMP3, ENO1, ENSA, ENTPD1, ENY2, EP400, EPC1, EPM2AIP1, EPRS1, ERCC1, ERGIC2, ERICH1, ERO1B, ERP29, ERP44, ERV3-1, ESD, ESYT1, ETFB, ETNK1, ETS1, EVI2B, EVL, EXOC6, EXOC7, EXOSC1, EXOSC8, EZH1, EZR, FAABTP, FAM107B, FAM111A, FAM111B, FAM120A, FAM133B, FAM3C, FAM53B, FAM76B, FAU, FBL, FBXO22, FBXO9, FCER2, FCGR2B, FCMR, FCRL1, FCRL2, FCRL3, FCRL5, FCRLA, FDFT1, FDPS, FERMT3, FGD3, FGFR1OP2, FGR, FIBP, FILIP1L, FKBP1A, FKBP2, FKBP3, FKBP8, FLI1, FLNA, FLOT2, FMOD, FNIP1, FNTA, FOXN3, FOXP1, FRG1, FRYL, FTH1, FTL, FUS, FYTTD1, G3BP2, GABARAPL2, GADD45GIP1, GAPT, GARRE1, GATAD1, GCHFR, GDI2, GET3, GFUS, GGA1, GGA2, GGNBP2, GHITM, GINM1, GLG1, GLIPR1, GLO1, GLOD4, GLRX3, GLS, GLYR1, GMFB, GMFG, GNAI2, GNAI3, GNB2, GNB5, GNG2, GNG5, GNG7, GNL3, GNPTAB, GOLM2, GOPC, GOSR1, GPATCH11, GPATCH2L, GPI, GPM6A, GPR108, GPR183, GPSM3, GPX4, GRHPR, GRK2, GRK3, GRN, GSAP, GSDMD, GSTK1, GSTO1, GSTP1, GTF2B, GTF2F1, GTF2H5, GTF2I, GTF3C6, GTPBP4, H1-2, H1-4, H2AZ1, H2AZ2, H3-3A, H3-3B, H4C3, HADHA, HADHB, HAPSTR1, HAX1, HBP1, HCLS1, HCST, HDAC1, HDAC7, HDDC2, HERC4, HERPUD1, HIBCH, HIKESHI, HINT2, HIVEP1, HLA-A, HLA-B, HLA-DMA, HLA-DOA, HLA-DOB, HLA-DPA1, HLA-DPB1, HLA-DQA1, HLA-DQB1, HLA-DRA, HLA-DRB1, HLA-DRB5, HLA-E, HLA-F, HM13, HMGB1, HMGB2, HMGN3, HMOX2, HNRNPA0, HNRNPA1, HNRNPA2B1, HNRNPDL, HNRNPF, HNRNPH1, HNRNPH3, HNRNPK, HP1BP3, HSBP1, HSD17B10, HSD17B4, HSP90AA1, HSP90AB1, HSPA4, HSPA5, HSPA8, HSPB1, HSPD1, HSPE1, HUWE1, HVCN1, IAH1, ICAM2, ICE2, ID3, IDH3G, IDI1, IFI16, IFI27L2, IFITM2, IFNAR1, IFT20, IFT25, IGBP1, IK, IKBKB, IKZF1, IKZF3, IL10RA, IL16, IL2RG, IL4R, ILK, IMMT, ING4, INPP5F, IQCB1, IQGAP1, IRAG2, IREB2, IRF1, IRF2, IRF3, ISCA2, ISG15, ISG20, ITFG2, ITGB1, ITGB1BP1, ITM2A, ITM2B, ITPA, IVD, IWS1, JADE1, JADE2, JPT1, JUNB, JUND, KATNBL1, KCNN4, KDELR1, KDM5A, KGD4, KHDRBS1, KIAA0040, KIF5B, KLF13, KLF6, KLHL24, KMT2A, KMT2E, KRABD5, KRCC1, KRIT1, KRR1, KRTCAP2, KTN1, LAMTOR2, LAMTOR4, LAPTM5, LARP1, LARP7, LARS1, LASP1, LBH, LCK, LCP1, LDHA, LDHB, LEF1, LFNG, LGALS1, LGALS9, LIMD2, LIMS1, LITAF, LMAN1, LMAN2, LMO4, LNPEP, LRBA, LRCH3, LRP10, LRRFIP1, LSM10, LSM2, LSM4, LSM7, LSM8, LSP1, LTA4H, LTB, LUC7L, LUC7L2, LUC7L3, LYPLA1, LYST, M6PR, MACF1, MAGED2, MAGEF1, MAGOH, MALSU1, MAML2, MAP3K2, MAP4, MAP4K2, MAPKAP1, MARCHF1, MARCHF3, MARF1, MAT2A, MAT2B, MBD4, MBD5, MBNL1, MCL1, MCTP2, MCTS1, MDH1, MDM4, ME2, MEA1, MEAF6, MED10, MED11, MED23, MED30, MED6, MEF2C, MESD, METTL23, METTL5, METTL8, MFF, MFNG, MGAT1, MGMT, MGST3, MIA3, MICOS10, MICOS13, MICU1, MIDEAS, MIEN1, MITD1, MKNK2, MLF2, MLLT6, MOB3A, MORC3, MORF4L1, MPC1, MPG, MPHOSPH6, MPHOSPH8, MPLKIP, MRFAP1, MRNIP, MRPL1, MRPL11, MRPL14, MRPL18, MRPL20, MRPL21, MRPL3, MRPL34, MRPL4, MRPL40, MRPL42, MRPL43, MRPL47, MRPL51, MRPL52, MRPL54, MRPL57, MRPS12, MRPS16, MRPS18B, MRPS18C, MRPS21, MRPS25, MRPS26, MRPS31, MRPS5, MRPS6, MRPS9, MS4A1, MSL3, MSN, MT-ATP6, MT-ATP8, MT-CO1, MT-CO3, MT-CYB, MT-ND1, MT-ND3, MT-ND4, MT-ND4L, MT-ND5, MT-ND6, MTDH, MTIF3, MTPN, MTRFR, MTSS1, MX1, MX2, MYCBP2, MYG1, MYH9, MYL12A, MYL12B, MYL6, MYL6B, MZB1, MZT2B, NAA10, NAA20, NAA38, NACA, NAGK, NAP1L4, NARS1, NASP, NBEAL1, NCBP3, NCF1, NCF4, NCKAP1L, NCOA7, NCOR1, NCOR2, NCR3, NDE1, NDUFA1, NDUFA10, NDUFA11, NDUFA12, NDUFA13, NDUFA2, NDUFA3, NDUFA8, NDUFAB1, NDUFAF2, NDUFAF3, NDUFB1, NDUFB10, NDUFB11, NDUFB2, NDUFB3, NDUFB4, NDUFB5, NDUFB6, NDUFB7, NDUFB8, NDUFB9, NDUFC1, NDUFC2, NDUFS2, NDUFS3, NDUFS6, NDUFS7, NDUFS8, NDUFV1, NDUFV3, NECAP1, NEDD8, NELFE, NFAT5, NFATC2IP, NFATC3, NFKBIA, NFKBID, NGDN, NGLY1, NHP2, NIBAN3, NKTR, NME3, NMI, NMT1, NOC3L, NOL7, NOL8, NOP10, NOP53, NOP56, NOP58, NOSIP, NPEPPS, NPM1, NRDC, NSFL1C, NSL1, NSMCE1, NSUN5, NT5C3A, NT5DC1, NUAK2, NUB1, NUBP2, NUCB1, NUDC, NUDCD2, NUDT1, NUDT22, NUDT3, NUDT5, NUMA1, NUMB, NUP42, NUP62, NUP88, OARD1, OAZ1, OCIAD1, OCIAD2, ODF2L, OFD1, OGT, OLA1, ORAI2, ORMDL1, ORMDL2, OSBPL10, OSER1, OSGEP, OST4, OSTC, OSTF1, OXLD1, PA2G4, PABPC4, PACS1, PAFAH1B2, PARK7, PARP1, PARP14, PARP15, PARP4, PARVG, PATL2, PAX5, PBXIP1, PCBP1, PCDH9, PCF11, PCID2, PCIF1, PCM1, PCMT1, PCMTD1, PCMTD2, PCNX4, PDAP1, PDCD10, PDCD5, PDCD6, PDCD6IP, PDE4B, PDE4DIP, PDE7A, PDHA1, PDHB, PDIA3, PDLIM1, PDS5A, PEBP1, PELI1, PEPD, PEX39, PFDN2, PFDN5, PFDN6, PFKL, PFKP, PFN1, PGAM1, PGK1, PHB1, PHB2, PHF11, PHF14, PHF3, PHF6, PHKB, PHPT1, PIH1D1, PIK3IP1, PIN1, PIN4, PIP4P1, PITPNB, PJA2, PKIG, PKM, PLAC8, PLCG2, PLEKHA2, PLEKHF2, PLEKHJ1, PLP2, PLRG1, PMAIP1, PNKD, PNKP, PNN, PNOC, PNPLA8, POLE4, POLK, POLM, POLR2A, POLR2B, POLR2E, POLR2F, POLR2G, POLR2I, POLR2J, POLR2L, POLR3GL, POP5, POU2AF1, POU2F2, PPA1, PPCS, PPDPF, PPIA, PPIE, PPM1K, PPP1CA, PPP1CB, PPP1R10, PPP1R11, PPP1R12A, PPP1R18, PPP1R2, PPP1R7, PPP2R1A, PPP2R2A, PPP4C, PRDM2, PRDX1, PRDX5, PRH1, PRKCB, PRKDC, PRMT1, PRMT2, PRP4K, PRPF38A, PRPF6, PRR13, PRRC2C, PSAP, PSIP1, PSMA1, PSMA2, PSMA4, PSMA5, PSMA7, PSMB10, PSMB2, PSMB3, PSMB4, PSMB8, PSMB9, PSMC4, PSMC5, PSMC6, PSMD12, PSMD13, PSMD2, PSMD4, PSMD7, PSMD8, PSME1, PSME2, PSME3IP1, PTGES3, PTK2B, PTMA, PTPN1, PTPN18, PTPN2, PTPN22, PTPN6, PTPRC, PTRHD1, PURA, PUS7L, PYCARD, PYHIN1, QRSL1, RAB10, RAB11A, RAB11FIP1, RAB29, RAB8A, RABAC1, RABEP2, RABGAP1L, RABGGTB, RAC2, RAD23A, RALGPS2, RAMAC, RAN, RAP1A, RASGRF1, RASGRP2, RASGRP3, RB1CC1, RBIS, RBM25, RBM26, RBM3, RBM33, RBM38, RBM39, RBM4, RBM6, RBM8A, RBMX, RBPJ, RBX1, RCSD1, RECQL, REEP5, REL, RER1, RERE, RESF1, REV3L, REX1BD, RFC1, RGS10, RGS19, RHOA, RHOC, RHOG, RICTOR, RINL, RIOK3, RIPOR2, RNASE6, RNASEH2B, RNASEH2C, RNF114, RNF141, RNF167, RNF181, RNF19A, RNF213, RNF4, RNF41, RNF7, RNGTT, RNH1, RNMT, RNPEPL1, RO60, ROMO1, RP9, RPA1, RPA2, RPA3, RPAIN, RPAP2, RPAP3, RPL10, RPL10A, RPL11, RPL12, RPL13, RPL13A, RPL14, RPL15, RPL17, RPL18, RPL18A, RPL19, RPL21, RPL22, RPL22L1, RPL23A, RPL24, RPL27, RPL27A, RPL28, RPL29, RPL3, RPL30, RPL32, RPL34, RPL35A, RPL36AL, RPL37A, RPL38, RPL4, RPL5, RPL6, RPL7, RPL7A, RPL8, RPL9, RPLP0, RPLP1, RPLP2, RPN2, RPS10, RPS11, RPS12, RPS13, RPS14, RPS15, RPS15A, RPS16, RPS18, RPS19, RPS2, RPS20, RPS21, RPS23, RPS25, RPS27, RPS27A, RPS27L, RPS29, RPS3, RPS3A, RPS4X, RPS5, RPS6, RPS6KB2, RPS7, RPS9, RPSA, RRP7A, RSBN1L, RSL24D1, RSRC1, RSRC2, RSRP1, RTCB, RTF2, RUBCN, RUBCNL, S100A11, S100A4, S100A6, S1PR4, SAFB, SAMD9, SAMD9L, SAP18, SASH3, SAT1, SBDS, SBNO1, SCAMP2, SCAND1, SCIMP, SCP2, SDAD1, SDHA, SDHC, SDHD, SEC11A, SEC11C, SEC22B, SEC23A, SEC31A, SEC62, SECISBP2L, SEL1L3, SELENOF, SELENOH, SELENOK, SELENOW, SELL, SEM1, SENP7, SEPTIN1, SEPTIN6, SEPTIN7, SERF2, SERINC1, SERINC3, SERP1, SERPINB1, SESN3, SET, SETBP1, SETD5, SETX, SF1, SF3A3, SF3B1, SF3B6, SFMBT1, SFPQ, SFT2D1, SH2D3C, SH3BGRL, SH3BGRL3, SH3BP5, SHFL, SHISA5, SHKBP1, SHMT2, SINHCAF, SIRAL2, SIT1, SKAP1, SKAP2, SKIC3, SKP1, SLA, SLAMF6, SLC25A3, SLC25A36, SLC25A37, SLC25A45, SLC25A6, SLC35E3, SLC38A1, SLC44A2, SLC75A1, SLIRP, SLTM, SMAD2, SMAP2, SMARCA2, SMARCA5, SMARCB1, SMARCC2, SMARCE1, SMC1A, SMC6, SMCHD1, SMDT1, SMIM14, SMS, SMYD4, SNAP23, SNF8, SNRNP25, SNRNP40, SNRNP70, SNRPA, SNRPA1, SNRPB, SNRPC, SNRPD2, SNRPD3, SNRPN, SNX1, SNX10, SNX17, SNX2, SNX29, SNX3, SNX5, SNX6, SOD1, SP110, SP140, SP3, SPAG7, SPCS2, SPG11, SPG7, SPIB, SPOCK2, SPOP, SPSB3, SPTAN1, SPTBN1, SQSTM1, SREK1, SREK1IP1, SRGN, SRI, SRP14, SRP9, SRRM1, SRRM2, SRSF1, SRSF10, SRSF4, SRSF5, SRSF6, SSB, SSNA1, SSR1, SSR3, SSR4, ST13, ST3GAL1, ST6GAL1, STAM, STAP1, STARD7, STAT1, STAT2, STAT6, STIP1, STK10, STK4, STMN1, STMP1, STOML2, STRBP, STX10, STX16, STX5, STX7, STX8, SUCLG1, SUCLG2, SUGT1, SUMO1, SUMO3, SUN2, SUPT16H, SUPT20H, SURF6, SWAP70, SYAP1, SYF2, SYK, SYNC, SYNE1, SYNE2, SYNGR2, SYNRG, SYPL1, SYVN1, TADA3, TAF15, TAF1D, TAGLN2, TALDO1, TAOK1, TAOK3, TAP1, TASL, TASOR, TATDN1, TBC1D10C, TBC1D15, TBC1D22A, TBC1D5, TBCA, TBCB, TBL1XR1, TCEAL4, TCF25, TCF3, TCF4, TCF7, TCL1A, TCP11L2, TDG, TEAD2, TECR, TERF2IP, TEX264, TFEB, TGFBR2, THEMIS2, THOC2, THOC7, TIA1, TIAL1, TIFA, TIMCC, TIMM10, TIMM17B, TIMM8B, TINF2, TKT, TLE4, TLK1, TLN1, TM2D1, TM9SF2, TMA16, TMBIM4, TMBIM6, TMCO1, TMED10, TMED9, TMEM107, TMEM109, TMEM123, TMEM126B, TMEM147, TMEM14B, TMEM14C, TMEM154, TMEM156, TMEM179B, TMEM230, TMEM243, TMEM256, TMEM258, TMEM59, TMEM80, TMEM9B, TMF1, TMOD3, TMSB10, TMSB4X, TMT1A, TMX1, TNFAIP8, TNFRSF13B, TNFRSF14, TNFRSF1B, TOMM20, TOMM5, TOMM7, TOP1MT, TOP2B, TOR1AIP2, TPD52, TPI1, TPM4, TPP1, TPR, TPRKB, TPST2, TPT1, TRA2B, TRAF3IP3, TRAPPC1, TRAPPC2L, TRAPPC3, TRAPPC4, TRAPPC6A, TRIM28, TRIM38, TRIM52, TRIM56, TRIM73, TRIP11, TRIR, TRMT10C, TRMT112, TRMT13, TSC22D3, TSC22D4, TSLIG1, TSN, TSNAX, TSPAN3, TSPO, TSPYL2, TSSC4, TSTD1, TTC1, TTC14, TTF1, TTN, TUBA1A, TUBA1B, TUBB, TUBB4B, TUT7, TWF2, TXN, TXN2, TXNDC12, TXNDC17, TXNIP, TXNL1, TZMP1, UBA1, UBA2, UBA52, UBA6, UBAC2, UBASH3B, UBC, UBE2D3, UBE2I, UBE2J1, UBE2L6, UBE2N, UBE2R2, UBE2V2, UBL5, UBTF, UCP2, UFL1, UGP2, UPF3A, UPF3B, UQCR10, UQCR11, UQCRC1, UQCRC2, UQCRFS1, UQCRH, UQCRQ, USE1, USP1, USP16, USP28, USP8, UTRN, UTY, VAMP5, VAMP8, VASP, VBP1, VCP, VDAC1, VDAC2, VDAC3, VIM, VMA22, VMP1, VPREB3, VPS13C, VPS28, VPS29, VPS35, VPS36, VRK3, VTI1B, WAS, WASHC3, WASHC4, WBP11, WBP2, WDFY4, WDR1, WDR46, WDR70, WDR83OS, WNK1, WSB1, WTAP, XAF1, XBP1, XIAP, XPA, XPC, XPO1, XRCC5, XRCC6, XRN2, XRRA1, YBEY, YBX1, YIPF3, YPEL2, YPEL5, YTHDC1, YWHAB, YWHAE, YWHAQ, YWHAZ, ZBTB20, ZBTB32, ZBTB38, ZC3H13, ZC3H15, ZC3H18, ZC3H8, ZCCHC10, ZCCHC17, ZCCHC7, ZCRB1, ZDHHC21, ZEB1, ZFC3H1, ZFP14, ZFP36L1, ZFP36L2, ZKSCAN1, ZMAT1, ZMYM2, ZMYND8, ZNF101, ZNF106, ZNF138, ZNF217, ZNF224, ZNF226, ZNF326, ZNF33A, ZNF350, ZNF37A, ZNF394, ZNF397, ZNF430, ZNF493, ZNF518A, ZNF638, ZNF644, ZNF652, ZNF706, ZNF737, ZNF83, ZNHIT1, ZNRD2, ZRANB2, ZSWIM7

Column: 13059_2020_2032_MOESM2_ESM.xlsx-T-cell-Differentially_expressed_genes_in_prolonged_2_h_storage_of_T-cells
Genes (922): ABRACL, ACAP1, ACAT1, ACTB, ACTG1, ACTR3, ADD3, ADH5, AKR1B1, ALDOA, ALOX5AP, ANAPC11, ANAPC16, ANAPC5, ANKRD44, ANXA1, ANXA11, ANXA2, ANXA2R, ANXA5, ANXA6, AP1S2, AP2M1, AP2S1, APBB1IP, APOBEC3C, APOBEC3G, APRT, AQP3, ARGLU1, ARHGAP15, ARHGAP30, ARHGAP45, ARHGDIB, ARHGEF1, ARID5A, ARID5B, ARL5A, ARL6IP5, ARLN, ARPC1B, ARPC2, ARPC3, ARPC4, ARPC5, ARRB2, ATF7IP2, ATG2A, ATM, ATP1A1, ATP5F1A, ATP5F1C, ATP5F1D, ATP5F1E, ATP5IF1, ATP5MC1, ATP5MC2, ATP5ME, ATP5MF, ATP5MG, ATP5MK, ATP5PB, ATP5PD, ATP5PF, ATP6V0E1, ATP6V1F, ATRX, AURKAIP1, B2M, B3GAT2, BANF1, BAX, BBLN, BCAP31, BCAS2, BIN1, BIN2, BIRC2, BLOC1S1, BRK1, BSG, BST2, BTF3, BTG3, BTN3A2, BZW1, C12orf57, C12orf75, C1QBP, C1orf162, CALM3, CALR, CAMLG, CAP1, CAPN2, CAPZA1, CAPZA2, CAPZB, CARD16, CARD19, CARD8, CASP1, CCDC107, CCDC12, CCDC167, CCDC85B, CCL4, CCL5, CCND3, CCNH, CCNL1, CCR7, CCSER2, CCT3, CCT4, CCT5, CCT7, CD164, CD2, CD27, CD37, CD3D, CD3E, CD3G, CD40LG, CD44, CD47, CD48, CD52, CD53, CD6, CD63, CD7, CD74, CD8B, CD99, CDC25B, CDC26, CDC37, CDC42SE2, CEBPZ, CFL1, CFLAR, CHCHD10, CHD1, CHD2, CHLSN, CHMP2A, CHMP4A, CHST12, CHURC1, CIB1, CIRBP, CIRSR, CKLF, CLEC2B, CLEC2D, CLIC1, CLK1, CLNS1A, CMTM7, CNOT1, CNOT6L, CNPY2, COMMD2, COMMD6, COMMD7, COMMD8, COPE, COPS6, COPS9, CORO1A, CORO1B, COTL1, COX14, COX17, COX4I1, COX5A, COX6A1, COX6B1, COX6C, COX7A2L, COX7C, CPNE1, CREM, CRIP1, CSNK1D, CSNK2B, CST7, CSTB, CTSA, CTSC, CTSD, CTSS, CTSW, CUTA, CXCR4, CYBA, CYC1, CYRIB, DAD1, DARS1, DBI, DBNL, DCK, DCTN6, DDIT3, DDIT4, DDOST, DDT, DDX17, DDX21, DDX24, DDX46, DDX5, DDX6, DECR1, DEK, DENND2D, DGCR6L, DGKZ, DHRS7, DHX36, DMAC1, DNAJB6, DNAJB9, DNAJC8, DOCK8, DPM3, DPP7, DPY30, DRAP1, DSTN, DUT, DYNLL1, DYNLRB1, DYNLT1, EAPP, ECH1, EDF1, EEF1A1, EEF1D, EIF1, EIF1B, EIF2S2, EIF3G, EIF3I, EIF3K, EIF4A2, ELF1, ELOB, EML4, EMP3, ENO1, ERAP2, ERP29, ESD, ESYT1, ETFB, EVI2A, EVI2B, EVL, EZR, FAAP20, FAM133B, FAM162A, FAM174C, FAM177A1, FAU, FCMR, FDPS, FDX1, FERMT3, FKBP1A, FKBP2, FKBP3, FKBP8, FLNA, FOS, FTH1, FXYD5, FYB1, GABARAPL1, GABARAPL2, GADD45GIP1, GCC2, GCHFR, GDI2, GGNBP2, GHITM, GIMAP1, GIMAP2, GIMAP4, GIMAP5, GIMAP7, GLIPR1, GLOD4, GLRX, GMFG, GNAS, GNG5, GPR171, GPR183, GPSM3, GPX1, GPX4, GSDMD, GSPT1, GSTK1, GSTO1, GSTP1, GTF2B, GTF2H5, GTF3A, GTF3C6, GUK1, GYPC, GZMA, GZMH, GZMK, GZMM, H1-10, H2AJ, H3-3A, H3-3B, HCLS1, HCST, HDAC1, HDDC2, HERPUD1, HIGD2A, HIKESHI, HLA-A, HLA-B, HLA-C, HLA-DPA1, HLA-F, HMGB2, HMGN1, HMGN3, HMOX2, HNRNPA0, HNRNPA1, HNRNPA2B1, HNRNPF, HNRNPH3, HNRNPK, HNRNPM, HNRNPU, HNRNPUL1, HOPX, HSD17B10, HSP90AB1, HSP90B1, HSPA8, HSPB1, HSPD1, ICAM2, ICAM3, ID2, IDH2, IDI1, IDS, IER2, IER3IP1, IFI16, IFI27L2, IFI6, IFITM1, IFITM2, IFNGR1, IFT25, IKZF1, IL10RA, IL16, IL2RG, IL32, IL7R, IMPDH2, IRF1, IRF3, ISCA1, ISG15, ISG20, ITGB1, ITGB2, ITGB7, ITM2B, JAML, JMJD1C, JPT1, JUN, JUND, KLF2, KLF3, KLHL24, KLRG1, KMT2E, KRAS, KRT10, KRTCAP2, KTN1, LAMTOR2, LAMTOR4, LAT, LBH, LCK, LCP1, LDHB, LEF1, LEPROTL1, LIMS1, LITAF, LMAN2, LPAR6, LSM2, LSM3, LSM4, LSM6, LSM7, LSP1, LTB, LUC7L3, LY6E, M6PR, MAL, MANF, MAPK1IP1L, MAT2B, MBNL1, MDH1, MEAF6, METTL23, METTL26, METTL5, MFNG, MGAT4A, MGST3, MICOS10, MICOS13, MIF, MOB1A, MPHOSPH8, MRFAP1, MRPL14, MRPL20, MRPL23, MRPL34, MRPL43, MRPL47, MRPL51, MRPL52, MRPS21, MRPS33, MRPS34, MRPS6, MT-ATP6, MT-CO1, MT-CO2, MT-CO3, MT-CYB, MT-ND2, MT-ND4, MT-ND5, MT1X, MTIF3, MTLN, MYC, MYCBP2, MYL12A, MYL12B, MYL6, MYO1F, N4BP2L2, NAA10, NAA38, NACA, NCBP2, NCOR1, NDFIP1, NDUFA1, NDUFA11, NDUFA12, NDUFA13, NDUFA2, NDUFA3, NDUFAB1, NDUFAF3, NDUFAF8, NDUFB1, NDUFB10, NDUFB11, NDUFB2, NDUFB3, NDUFB5, NDUFB7, NDUFB8, NDUFS6, NDUFS7, NDUFS8, NEDD8, NFATC3, NFKBIA, NHERF1, NHP2, NICOL1, NKG7, NKTR, NME3, NOP10, NOP53, NOP56, NOSIP, NR3C1, NR4A2, NSMCE1, NUCB2, NUTF2, NXT1, OAZ1, OCIAD1, ODC1, ODF2L, OPTN, ORMDL1, OSER1, OST4, OSTC, OSTF1, PA2G4, PABPC1, PARK7, PARP1, PAXX, PBXIP1, PCBP1, PCGF5, PCMT1, PDAP1, PDCD10, PDCD2, PDCD5, PDCD6, PDIA3, PDIA6, PDLIM2, PEBP1, PER1, PFDN2, PFN1, PGLS, PHB1, PHF1, PHPT1, PIK3IP1, PIK3R1, PIM1, PIM2, PIN1, PIN4, PIP4K2A, PKM, PLAAT4, PLAC8, PLEKHJ1, PLK3, PMAIP1, PNISR, PNKD, POLD4, POLE4, POLR2F, POLR2G, POLR2J3, POLR2L, POLR3GL, POMP, PPA1, PPCS, PPDPF, PPIA, PPIB, PPP1CA, PPP1CB, PPP1R18, PPP2CA, PPP2R5C, PRDX1, PRDX2, PRDX5, PRDX6, PRELID1, PRF1, PRMT1, PRPF40A, PRR13, PRRC2C, PSIP1, PSMA2, PSMA4, PSMA5, PSMB10, PSMB2, PSMB3, PSMB8, PSMB9, PSMC5, PSMD12, PSMD13, PSMD4, PSMD8, PSME1, PSME2, PTGER2, PTGES3, PTMA, PTP4A1, PTPN4, PTPN6, PTPN7, PTPRC, PTPRCAP, PUF60, PYCARD, PYHIN1, PYURF, RAB11A, RAB1A, RAB7A, RABGGTB, RAC2, RAD23A, RALY, RAN, RANBP1, RAP1B, RASGRP2, RB1CC1, RBBP6, RBCK1, RBL2, RBM3, RBM39, RBM7, RBMS1, RBPJ, RCSD1, REL, RER1, RESF1, REX1BD, RGL4, RGS1, RGS19, RGS2, RHBDD2, RHOA, RICTOR, RIPOR2, RNASEH2C, RNASET2, RNF114, RNF145, RNF166, RNF167, RNF213, RNH1, RNMT, ROMO1, RPA2, RPL10, RPL11, RPL12, RPL13A, RPL14, RPL18, RPL21, RPL24, RPL27, RPL27A, RPL28, RPL29, RPL3, RPL30, RPL31, RPL32, RPL34, RPL35A, RPL37, RPL37A, RPL39, RPL4, RPL41, RPL5, RPL7, RPL8, RPL9, RPLP0, RPLP1, RPLP2, RPN2, RPS11, RPS12, RPS15A, RPS16, RPS19, RPS2, RPS20, RPS26, RPS27, RPS27A, RPS27L, RPS28, RPS29, RPS6, RPS7, RSBN1L, RSL24D1, RSRC2, RUNX3, S100A10, S100A11, S100A4, S100A6, S1PR4, SAMHD1, SAMSN1, SAR1A, SARAF, SAT1, SBDS, SC5D, SCP2, SDCBP, SDF2L1, SDHC, SDHD, SEC62, SELENOF, SELENOH, SELENOK, SELENOW, SELL, SELPLG, SEPTIN1, SEPTIN6, SEPTIN7, SERF2, SERPINB1, SFT2D1, SFXN1, SH2D1A, SH3BGRL, SH3BGRL3, SH3KBP1, SHISA5, SIGIRR, SIT1, SKAP1, SKP1, SLBP, SLC25A45, SLC2A3, SLC3A2, SLFN5, SMAP2, SMCHD1, SNRPA1, SNRPD2, SNRPD3, SNX17, SNX3, SNX6, SOD1, SOD2, SP110, SPAG7, SPCS2, SPN, SPOCK2, SQSTM1, SRGN, SRI, SRP9, SRPK2, SRRM1, SRSF1, SRSF5, SSB, SSBP1, SSBP4, SSNA1, SSR4, SSU72, STAT1, STAT4, STING1, STK17A, STMP1, STRAP, STUB1, SUMO2, SUN2, SUSD3, SYAP1, SYNE2, SYNRG, SYTL1, SYTL3, TAGAP, TAGLN2, TALDO1, TAOK3, TAP1, TAPBP, TBC1D10C, TBCA, TBCB, TC2N, TCEA1, TCEAL8, TEX264, TGFB1, THOC7, TIMM13, TIMM8B, TIMP1, TLE5, TM2D1, TMBIM4, TMBIM6, TMC8, TMCO1, TMED9, TMEM123, TMEM126B, TMEM147, TMEM14B, TMEM160, TMEM219, TMEM230, TMEM256, TMEM258, TMEM59, TMSB10, TMSB4X, TNFAIP3, TNFAIP8, TNFRSF14, TNRC6B, TOMM22, TOMM5, TPI1, TPM4, TPR, TPRKB, TPT1, TRA2B, TRABD, TRABD2A, TRADD, TRAF3IP3, TRAPPC1, TRAPPC6A, TRAT1, TRIR, TRMT112, TSC22D3, TSC22D4, TSPO, TSPYL2, TSTD1, TTC14, TUBA4A, TUBB, TWF2, TXK, TXN, TXNIP, TZMP1, U2AF1, UBB, UBC, UBE2B, UBE2D3, UBE2L6, UBL5, UCP2, UFC1, UGP2, UPF2, UQCR10, UQCR11, UQCRC2, USP16, USP3, VAMP2, VAMP5, VAMP8, VBP1, VIM, VMA22, VPS28, VSIR, WAS, WBP11, WDR1, WDR83OS, WTAP, XRCC5, YBX1, YPEL5, YTHDC1, YWHAB, YWHAQ, ZAP70, ZFP36, ZNF331, ZNF350, ZNF428, ZNF791, ZNHIT1

Column: 13059_2020_2032_MOESM2_ESM.xlsx-NK-Differentially_expressed_genes_in_prolonged_2_h_storage_of_NK_cells
Genes (583): ABRACL, ACAP1, ACTB, ACTG1, ACTR3, ADD3, ADGRG1, AGTRAP, AKR1B1, AKR1C3, ALOX5AP, ANAPC11, ANAPC16, ANTKMT, ANXA1, ANXA2, ANXA6, AP2M1, AP2S1, APMAP, APOBEC3C, APOBEC3G, APRT, ARHGAP30, ARHGAP45, ARHGDIB, ARL6IP5, ARLN, ARPC1B, ARPC2, ARPC3, ARPC4, ARPC5, ASCL2, ATG2A, ATM, ATOX1, ATP5F1D, ATP5F1E, ATP5IF1, ATP5MC2, ATP5MC3, ATP5MF, ATP5MK, ATP5PF, ATP6V0E1, ATRX, B2M, B3GNT7, BANF1, BCAP31, BIN2, BIRC2, BLOC1S1, BRK1, BSG, BST2, BTN3A2, BZW1, C12orf75, C1orf162, CALM1, CAP1, CAPZB, CARD16, CARD8, CASP1, CCDC107, CCDC59, CCDC85B, CCL4, CCL5, CCND3, CCT3, CD160, CD2, CD300A, CD320, CD44, CD47, CD52, CD53, CD63, CD7, CD99, CDC26, CDC37, CDK2AP2, CENPC, CFL1, CHD1, CHMP2A, CHST2, CIB1, CIRBP, CIRSR, CISD3, CKLF, CLIC1, CLIC3, CLNS1A, CNOT1, CNPY2, COA3, COMMD6, COMMD8, COPE, COPZ1, CORO1A, COX6B1, COX7A2L, COX8A, CREM, CRIP1, CSK, CSNK1D, CST7, CSTB, CTDSP1, CTSC, CTSD, CTSW, CX3CR1, CXCR4, CYBA, CYBC1, CYRIB, DAD1, DBI, DBNL, DCK, DCXR, DDIT3, DDX17, DDX18, DDX24, DEK, DENND2D, DHRS7, DMAC1, DNAJB6, DOK2, DRAP1, DUT, DYNLL1, ECH1, EDF1, EEF1A1, EEF1D, EIF1, EIF3G, ELF1, EML4, EMP3, ENO1, ENSA, EPC1, ERBIN, EVL, F2R, FAM133B, FAM177A1, FAU, FBXW5, FCER1G, FCGR3A, FCMR, FCRL6, FERMT3, FGFBP2, FGR, FIBP, FKBP11, FKBP1A, FKBP2, FKBP8, FOSL2, FTH1, FYB1, G6PD, GABARAPL1, GABARAPL2, GDI2, GGNBP2, GHITM, GIMAP1, GIMAP4, GIMAP5, GIMAP7, GLIPR1, GLIPR2, GLRX, GMFG, GNLY, GPR65, GPSM3, GRK6, GSDMD, GSTK1, GSTO1, GSTP1, GTF2H5, GZMA, GZMB, GZMH, GZMM, H3-3B, HCLS1, HCST, HDDC2, HINT2, HLA-A, HLA-C, HLA-F, HMGB2, HMGN3, HMOX2, HNRNPA1, HNRNPA2B1, HNRNPC, HNRNPF, HNRNPH3, HNRNPK, HNRNPU, HOPX, HSD17B10, HSPA8, ICAM2, ID2, IDH2, IDI1, IFI16, IFI27L2, IFITM2, IFNGR1, IGFBP7, IL2RG, IL32, ISCA1, ISG15, ITGB2, ITGB7, ITPA, JAK1, JPT1, JUN, JUND, KLF2, KLRD1, KLRF1, KLRG1, KMT2E, KRTCAP2, LAMTOR2, LAT, LAT2, LCK, LCP1, LEPROTL1, LITAF, LMAN2, LPCAT1, LSM4, LSP1, LY6E, M6PR, MAD1L1, MANF, MAP2K7, MAP3K8, MATK, MBP, MESD, METRNL, METTL23, MGAT4A, MGST3, MICOS10, MIEN1, MRPL14, MRPL34, MRPL51, MRPL52, MRPS34, MRPS6, MSN, MT-CO1, MT-ND2, MT2A, MVD, MYL12A, MYL12B, MYL6, MYO1G, MYOM2, NAA38, NAXE, NCR3, NDUFA1, NDUFA11, NDUFA12, NDUFA3, NDUFAF3, NDUFB1, NDUFB11, NDUFB2, NDUFB3, NDUFB5, NDUFB7, NDUFB8, NDUFS7, NEDD8, NFKBIA, NHERF1, NHP2, NKG7, NR4A2, NUCB2, OAZ1, ORMDL2, OSER1, OST4, OSTC, OSTF1, PARK7, PCBP1, PCMT1, PDAP1, PDCD6, PDE4D, PDIA4, PDIA6, PDLIM2, PFN1, PGAM1, PGLS, PHB1, PHF1, PHF20, PHPT1, PIK3IP1, PIK3R1, PIM1, PIN4, PIP4K2A, PKM, PLAAT4, PLAC8, PLEK, PMAIP1, POLD4, POLR2E, POLR2F, POLR2G, POLR2L, POLR3GL, POMP, PPIA, PPIE, PPP1CA, PPP1R18, PRDX1, PRDX2, PRDX5, PRELID1, PRF1, PRMT1, PRMT2, PRR13, PRSS23, PSENEN, PSMA5, PSMB10, PSMB8, PSMB9, PSMC5, PSME1, PSME2, PTGDR, PTGER2, PTMA, PTPN18, PTPN6, PTPRC, PTPRCAP, PTS, PYCARD, RAB1A, RAB4A, RAB5IF, RAC2, RAN, RANBP1, RAP1B, RASAL3, RASGRP2, RBM3, RBM39, REL, RER1, RGS19, RHOA, RHOC, RIPOR2, RNASEH2C, RNF145, RNF166, RNF167, RNF213, ROMO1, RPA2, RPL10, RPL11, RPL12, RPL13A, RPL14, RPL15, RPL18, RPL18A, RPL21, RPL26, RPL27A, RPL28, RPL29, RPL3, RPL30, RPL31, RPL32, RPL34, RPL35A, RPL37, RPL37A, RPL39, RPL4, RPL5, RPL7, RPL8, RPL9, RPLP1, RPLP2, RPS12, RPS13, RPS14, RPS15A, RPS16, RPS19, RPS2, RPS20, RPS23, RPS26, RPS27, RPS27A, RPS3A, RPS4Y1, RPS6, RPS6KA1, RPS7, RPS8, RPS9, RRBP1, RSBN1L, RSL24D1, S100A10, S100A11, S100A4, S1PR4, SAMD3, SAMHD1, SBDS, SCP2, SDCBP, SDF2L1, SELENOF, SELENOH, SELENOK, SELPLG, SEPTIN1, SEPTIN6, SEPTIN7, SERF2, SH3BGRL, SH3BGRL3, SH3BP5, SKAP1, SKP1, SLA2, SLC25A11, SNRPD2, SNRPD3, SNX17, SNX3, SOD1, SPCS2, SPN, SPOCK2, SPON2, SRSF9, SSNA1, STARD3NL, STAT4, STK4, STMP1, STOM, STUB1, STX8, SUCLG1, SUMO2, SUN2, SYAP1, SYTL1, SYTL3, TADA3, TAGLN2, TALDO1, TAOK3, TAP1, TBC1D10C, TBCB, TFDP1, TIGIT, TIMM13, TIMM8B, TLE5, TLN1, TMBIM4, TMBIM6, TMCO1, TMEM126B, TMEM141, TMEM160, TMEM230, TMEM256, TMEM258, TMSB10, TMSB4X, TNFAIP3, TNFAIP8, TPI1, TPST2, TPT1, TRAF3IP3, TRAPPC1, TRAPPC6A, TRMT112, TSC22D3, TSPAN32, TSPO, TSPYL2, TSTD1, TTC1, TTC38, TUBA4A, TWF2, TXK, TXN, TXN2, TXNIP, TYROBP, UBA52, UBB, UBE2L6, UBL5, UCP2, UGP2, UQCR10, UQCR11, USP16, VAMP8, VASP, VIM, VSIR, WAS, WDR1, XBP1, XCL2, XRCC5, YES1, YPEL5, YWHAB, ZAP70, ZBP1, ZNF331, ZNF350
